Paper: PMC5691807
Gene lists read by software from the paper's tables and supplementary files (Rummagene). Names were converted to human gene symbols, whatever the organism studied; row order is not kept.

Column: 12906_2017_1997_MOESM1_ESM.docx-0-Target_proteins
Caption: genome-, phenotype-, and locus- specific resources worldwide. We searched the Gene database (until June **1**)  DILI-related genes searched in PubChem. In the GenBank database 338 genes were identified involved in DILI. (DOCX 53 kb)
Genes (326): ABCB1, ABCB11, ABCB4, ABCC1, ABCC2, ABCC3, ABCC4, ABCG2, ACE, ADA, ADAM12, ADAM17, ADAMTS13, ADIPOQ, ADRB2, AGER, AICDA, AKT1, ALB, ALDH2, ALG10B, ANGPT2, ANXA1, ANXA2, APLN, APOA1, APOB, APOL1, AQP1, ARG1, ATP7B, ATP8B1, ATR, B2M, BAG3, BAX, BBC3, BCL2, BCL2L1, BECN1, BGLAP, BIRC2, BIRC5, BMI1, BMP6, BMP7, BRAF, BSG, C4B, C5, CARD9, CASP10, CASP3, CASP8, CAV1, CCL2, CCL5, CCN2, CCND1, CCR6, CD14, CD274, CD276, CD34, CD38, CD40, CD40LG, CD44, CD86, CDH1, CDKN1A, CEBPB, CES1, CFTR, CLU, CNR1, COL18A1, COL1A1, COMT, CPB2, CREBBP, CRP, CTLA4, CTNNB1, CX3CR1, CXCL10, CXCL12, CXCL8, CXCR2, CXCR4, CYP19A1, CYP1A1, CYP1A2, CYP2B6, CYP2C19, CYP2C8, CYP2C9, CYP2E1, CYP3A4, CYP3A5, CYP7A1, DKK1, E2F1, EDN1, EGF, EGFR, ELAVL1, EPO, ERBB2, F3, FABP1, FABP3, FABP4, FAS, FASLG, FASN, FGF2, FGF21, FLT1, FOXO3, FOXP3, GAL, GCG, GCLC, GDF15, GPX1, GSK3B, GSTM1, GSTP1, GSTT1, HDAC3, HGF, HIF1A, HK2, HLA-A, HLA-B, HLA-DQA1, HLA-DQB1, HLA-DRB1, HMGB1, HMGCR, HMOX1, HSPA1A, HSPA5, HSPB1, HSPB2, ICAM1, ID1, IDH2, IFNG, IFNL3, IFNL4, IGF1R, IGF2, IGFBP2, IL10, IL13, IL15, IL17A, IL18, IL1A, IL1B, IL1RN, IL2, IL21, IL2RA, IL37, IL4, IL6, IRS1, ITGA6, ITGAV, ITGB1, JAK2, JUN, JUNB, KCNE1, KCNQ1, KDR, KLK3, KRT18, KRT8, LCN2, LGALS1, LGALS3, LIPC, LOX, LYN, MAP2K1, MAPK1, MAPK14, MAPK3, MAPK8, MAPK9, MCL1, MCTP2, MDM2, MET, MMP1, MMP12, MMP2, MMP7, MMP9, MPO, MT2A, MTHFR, MTOR, MYC, NAMPT, NAT2, NDRG2, NFE2L2, NFKB1, NFKBIA, NLRP3, NME1, NOS2, NOS3, NOTCH1, NPC1L1, NPPB, NPY, NR1I2, NR1I3, NTRK1, NTS, OCLN, OGG1, OR5H2, PAWR, PDCD1, PDGFB, PDGFRA, PIK3CG, PLAU, PLAUR, PLIN2, PON1, POSTN, PPARA, PPARD, PPARG, PPARGC1A, PRDX1, PRDX2, PRDX6, PRKAA2, PRKCA, PRKCZ, PROM1, PTEN, PTGIS, PTGS2, PTK2, PTN, PTPN1, PTX3, RAC1, RELA, RETN, RHOA, RORA, RUNX1, S100A8, S100A9, S100B, SELP, SERPINA1, SERPINB3, SERPINE1, SGK1, SHC1, SHH, SIRT1, SKP2, SLC13A5, SLC1A2, SLC22A1, SLC29A1, SLC9A1, SLCO1B1, SLPI, SMAD3, SMPD1, SNCG, SOCS3, SOD1, SOD2, SP1, SPHK1, SQSTM1, SRC, SREBF1, ST6GAL1, STAR, STAT3, STAT4, TERT, TFEB, TGFB1, TGFB2, TGFBI, TGFBR3, THBS1, TIMP2, TLR3, TNF, TNFAIP3, TNFRSF10B, TNFRSF11B, TNFSF10, TNFSF11, TP53, TUBB3, TXN, UCP2, UGT1A1, UGT1A6, UTS2, VDR, VEGFA, VHL, XBP1, XRCC1, YAP1, YY1
